Gene lists read by software from the paper's tables and supplementary files (Rummagene). Names were converted to human gene symbols, whatever the organism studied; row order is not kept.

Genes (1251): TNFAIP2, GALNT10, CKAP4, MAP2K3, CAPG, EXT1, SLC35F2, PDGFA, C8orf82, ZNF787, CIDEB, MLF1, IER5, LNPK, KNOP1, ATL3, TBC1D8B, YARS1, SCARB2, SDC1, MGRN1, CYB561, GSPT1, UBE2H, AKT1, GDPD3, PON2, SERTAD4, CNOT11, POGK, TAF10, UBE2S, TRNP1, DVL1, HACD2, POMGNT1, TJP3, MTHFS, NEK7, TSPAN15, SCGB2A1, SERPINA1, CBX4, SGPP2, GJB4, TMC5, P3H2, AKR1C1, IL2RG, LRP11, RALY, RESF1, TMTC2, DECR2, JAGN1, CA9, ETV6, TNNT1, CHPT1, LAPTM4B, PGRMC1, MYEOV, MPZL3, CDH3, ADAM10, ACP6, HOXA10, RINL, IFNGR2, TIA1, ACTN4, DMTN, MARK2, ANG, IER3, NOL4L, C4BPB, SPAG16, SFN, TPRG1L, KHDC4, TOP6BL, FRAT2, EDN1, MXD1, TFAP2A, RETREG2, FBXO34, UBE2Q1, PDLIM4, SOX9, SECTM1, NMI, UAP1, GPR87, APH1A, SPSB2, GRTP1, CLINT1, SPOPL, BLZF1, HDAC1, TMEM51, PUDP, STS, GSK3A, ARL8A, EMB, EPHA2, PLEC, KDM3A, MBIP, CRYZ, CARD11, ADGRA3, LIF, MROH1, STYXL1, GNA15, STEAP3, ZMPSTE24, BHLHE40, UBE2E3, ECI1, PAF1, CAPN12, RHPN1, SEZ6L2, ADAM15, PROM2, WASL, BCL2L15, MROH6, FAM199X, TRIQK, MAFG, TRPT1, CDS1, NBL1, PIK3CB, CCP110, RNF44, AKAP19, TMEM54, PLA2G10, DGKH, CRYL1, TMEM165, AXIN1, FNBP1L, PDPK1, FAHD1, DAPK2, C1orf210, XIAP, EREG, MYO15B, GALC, GCHFR, TSPAN17, XDH, SAA2, NECTIN3, TP53I11, POU2AF3, SCCPDH, PPP2CB, RBM42, CXCL6, SAMD12, SBNO2, CHPF, FAM110A, GATAD1, VNN1, SMIM14, GALNT7, ZBTB7A, FAAH2, ARF6, FASTKD4, TTC22, MAP4K4, FHIP1B, BCAR3, NDRG1, GALE, ANTXR2, SLC22A3, ASS1, ENTPD8, SLC20A1, RNF170, ZFAND2A, NUFIP2, JPT2, IL13RA1, TRAF4, CCDC88B, KIAA2013, PHLDA2, LPIN1, TMEM37, ZFYVE19, GPRC5C, APOL2, POLR2H, PARP12, PEX13, ANKLE2, LRRC59, MTMR11, RASSF7, AGPAT5, TM7SF3, BTNL8, BHLHE41, OVOL1, YDJC, B3GNT5, ACSF2, EFNA5, TNRC18, B4GALNT3, SDC4, MESP1, SLC16A4, VMP1, SCRIB, DDIT3, ELF3, ZBTB7B, SCAMP1, SAMD4B, DNM2, GALNT2, TNIK, CYP4F12, TPBG, MAOB, RPN1, ARHGEF28, EFHD2, MGLL, HMGCS2, TNFRSF14, IGSF3, GLYR1, RNF145, CRLS1, HK2, ATP11B, B4GALT5, GJB3, HSD17B11, ARHGEF12, PPP1R13L, TMEM164, ENO2, CDA, CCDC24, SMYD3, C1QTNF12, CLSTN1, GRK2, SESTD1, SCIN, PDZD11, PKM, DTX4, HHLA2, LPCAT3, IRAK1, ZNFX1, MORF4L2, DMKN, TRIP6, IMPACT, TC2N, MMEL1, KCNK6, SLC30A1, PML, PLOD3, IST1, LPGAT1, GSKIP, ANKRD37, ZNF768, PIM3, SFXN3, PRR7, ESPN, PTER, FAM50A, TSKU, TTC9, YAP1, TNFSF10, DDX60L, IRS1, CRYBG2, SLC2A10, PGK1, CMPK2, BLCAP, PPP2R1A, PCDH1, GTF2IRD1, FCHO2, PCDH7, NIBAN2, TFPI, GPD2, EGLN3, PLXNA2, DNAJC21, SPINT1, UBE2Z, HOXB7, KRAS, MAGT1, GDE1, CD58, PFKP, TM4SF20, PPM1H, SACK1A, SMURF1, PPP2R5A, MAP3K11, CNKSR1, CDK10, CKB, MYO1E, NFKBIZ, ZNF260, KDM5B, YIPF6, RNF183, RNF19B, OASL, ZMIZ2, TUBA4A, UBE2M, CTNNBIP1, H2BC5, LRP10, CCNG2, GOLPH3L, PLAAT4, TTC39A, LNX2, CAPRIN1, IGF2BP3, ZNRF2, RCE1, CST6, COL9A3, TMED7, NECTIN4, NELFA, TMEM168, ARRDC4, ADCK5, CSTPP1, PFKFB3, GRB7, PSCA, NAPRT, MINDY2, C3orf52, SLC41A2, CRABP2, PLEK2, OAS1, ARMC10, SLC38A1, DAPP1, PIK3C2G, CDKN2B, MMP15, SDHAF1, TNFRSF12A, STEAP2, BICDL1, AZGP1, DDX60, F3, LARP1, LRIF1, IHH, SKAP2, PAIP1, PARP9, ABCD3, CXCL2, SLC35B1, HSH2D, TM7SF2, EI24, SMIM15, LCLAT1, RBBP8, PRKACB, PPL, EFCAB14, LAMB3, CHMP1A, ALDH3B1, ATXN7L3B, SSH3, ANKRD9, GPAT4, ZDHHC4, PIK3C2B, REG4, COA8, UNC13D, GUCD1, GBP3, CTSA, DTX3L, GTPBP1, IRS2, ADGRG1, PEX11B, SHROOM1, RTP4, FOXA1, MUC16, PTPRU, CP, SLC25A37, CASP6, SLC6A14, AMMECR1, RUNX1, ADM, CYP4F3, LRP5, MMP28, SMIM24, TMC7, MBOAT2, PAWR, GCNT1, NPC1L1, TMCC1, BCL9L, P4HA1, NHERF4, FLOT2, TMEM139, P4HA2, ERBB3, CDKN2A, PPP1R37, F2RL1, ANO9, SPAG4, MAP3K5, TMC4, HRAS, CMAS, POR, KDM2A, PRKCI, POU5F1, ACY3, DPY19L1, LY75, RAB5B, CD151, METAP1, TSPAN5, NDFIP2, PPP3CA, NRAS, TSLIG2, LRRC8B, ARRDC2, AHNAK2, SOCS6, IQCE, TES, MICALL2, ALDOC, H1-2, EFNA4, ARHGAP32, PRKCZ, EPB41L1, H2AC6, ITGA3, UGDH, DUSP6, PRMT7, LDHA, ING2, SEC24A, MANSC1, TBC1D17, ACHE, FAT1, KLC4, TCIM, DLG3, METTL26, SULT1E1, ADAM8, MTA1, B3GNT3, IKZF2, HELZ2, HPN, PBLD, ZDHHC9, IL1RAP, SYVN1, GOLPH3, SLC16A3, ENTPD2, LPCAT4, ANK1, SEMA3C, TPD52L2, RNASET2, MACROD1, EFNB2, CDK2AP2, AACS, RBM33, RTKN, RIPK4, CNOT12, TNNC2, TOLLIP, RICTOR, CERS2, BIRC3, VGLL1, PTPN18, SLC16A5, SLC52A2, RHOV, CXCL1, CRACR2B, DTX2, KCMF1, ZNF664, ALDH2, TMEM41A, ESRP2, STAM2, FAM234A, MAP2K2, ZNRF1, RASA3, TWF1, PARP3, IDS, HYCC2, SERPINB5, RCC2, RIPK3, IGFBP2, FAM13A, SRD5A3, RELA, SORL1, RNF149, FAM3C, SEC14L2, PUM1, WFDC3, FAM114A1, CGN, ARSD, VEGFA, LETM2, ATP2A2, RAP2B, ATXN2L, TGM2, ALKBH6, SCNN1A, ITGB5, IRF3, EPN3, RETSAT, CLDN2, YKT6, MOV10, IL1RN, MX1, SELENBP1, TRIM47, SPINK1, LSR, PLEKHA5, DEDD2, BET1L, NUDT21, ACOT11, KCTD5, PLAT, SENP2, OSBP, ORMDL3, MYCBP, KLK8, MPG, MVP, BARX2, SMUG1, CDR2, MANBAL, PRRG2, SIPA1, PRXL2B, GRAMD2B, SQOR, PCGF3, CAMK2N1, EIF2AK1, TMEM134, MAP3K2, NSD3, TK2, MIDN, CDC50B, FAM174B, PSME4, SLC75A1, TRPV4, CDK16, UBE2K, EFNB1, PRRG4, EHF, ELMO3, VEZT, TEAD3, VAV2, THEM6, KDM7A, SUDS3, GAR1, PREP, CXXC5, RHEX, SCAF1, NTS, STXBP2, TIMM50, SYT8, UNC93B1, INPP1, ST14, LYPLA2, PTGR1, HNRNPL, BMP4, NECTIN1, FAM222B, OSBPL3, KLF5, KCTD3, FBXO2, TRAF7, EHBP1L1, ODAM, NT5E, FAR1, PLA2R1, EPPK1, GCNT3, STAT6, HSBP1L1, ELOVL1, CFB, ATG2A, PTOV1, EGFR, COPA, MPZL2, FOXP4, SAA1, TTC7A, ARL4A, ERLN, GADD45A, HNRNPUL2, NCKAP1, KIAA1191, PMEPA1, DHRS3, PSMD11, SLC25A13, CNNM4, RND3, FAM89B, PTPN3, PSD4, RRAS, CDC42EP5, TP53I3, PDK1, LAMTOR3, RHBDL1, ARHGEF35, SLC25A43, DNASE1L1, ZDHHC12, C1orf53, PAFAH1B3, DLG1, EFNA3, SSBP3, MYD88, RTN3, GPC4, PHB1, TMC6, PIP4K2C, SH3RF2, CDK18, GPR160, UBA6, TMEM184A, EIF4EBP1, SHARPIN, TMEM92, SUPT5H, WEE1, MMP7, DYNLT3, RBM41, SLC33A2, FGD6, UGT2B7, CYP2J2, KDM3B, GORASP2, CLDN4, IFT172, DNAJC5, IFI44, VSTM2L, ZNF90, N4BP1, SOWAHC, MED29, G0S2, TNNI3, TFG, AREG, PYCARD, SIPA1L3, MRGBP, DNAJB2, SH2D3A, LMNA, PAFAH1B2, TM9SF4, OAS2, GAK, PROC, TRADD, NFKBIB, GOLM2, DUOX2, ASAP2, PPP1R35, AAMP, INPP4B, BAD, CCZ1, PGM2L1, PROM1, VPS37B, CTBP1, RHBDL2, SPG11, RNF187, OCEL1, SPTLC2, BBC3, CYB5B, ARFGAP1, HOOK2, AMFR, EFNA1, PNPLA2, PELI1, NHS, AGPAT2, PTK6, TOX3, NFE2L1, TFCP2L1, KRT7, NAPEPLD, IVNS1ABP, RAB10, NCOA6, PABIR2, GIPC1, PAQR4, TFAP4, SPTSSA, SGMS2, SLC2A1, CTSD, ATP8B1, MARVELD2, ATP9A, DHRS1, SYTL2, ANKRA2, PTPRF, PRSS8, FAF2, TMEM45B, FADD, PGCKA1, TNFRSF11A, IL17RE, ERRFI1, PDP1, WDR72, NPNT, FGD4, MBNL3, ALG3, MYO7B, ALS2CL, MISP3, DYRK2, KCTD9, ITGB6, PRKAA1, SAR1B, RNPEP, CTNND1, DYNC2I2, PKDCC, KCNN4, CLPTM1L, CELSR1, BICDL2, BFAR, KCTD1, SPTY2D1, AKR1C3, SLC37A3, AP1G2, SMAD3, PAK2, NET1, LRRC42, ADGRG6, RUSC1, ZMYND8, SYT17, MKRN1, IRF7, MSRB2, SH3GLB2, BTBD10, TNIP2, SLC22A23, CUL3, PPP1R15B, DNMBP, OPN3, NSDHL, NOL3, HSPA9, KLF4, RFFL, SYBU, KHNYN, BPNT1, MALL, PLXNB2, KCTD14, KIF3B, CIART, ARRDC1, DHFR, ERAP1, TGFA, POLB, DHCR24, DUSP23, ABCA7, AGTRAP, MBOAT7, ESYT2, CXCL3, CORO2A, MAPK3, TMEM62, MCTS1, PGM1, NEK6, ZC3H12A, PEDS1, ABCC3, ATG12, SEMA4B, SLC50A1, LMO4, BAIAP2L1, BCAP31, ITGA2, TCN1, COL9A2, ERV3-1, KIF21A, ANGPTL4, KARS1, PTPN12, PLEKHN1, KDF1, GRHL1, GSK3B, GTF2E2, GBP2, OTUD7B, SLC35D2, TMT1B, TRIM11, LRBA, RNASE4, MAT2A, ARL14, STK38L, MKNK2, DNTTIP1, SLC67A1, NPC1, CLIC3, GNB2, UBR4, SLC12A9, SP1, SMOX, CAPS, RHBDF1, TACSTD2, MOSPD3, SAMD1, BMP2, ATP2C1, GABRP, PGAP6, TMEM65, EML4, KITLG, MYOF, SMPDL3B, ILDR1, ASL, FKBP1B, EIF3B, SLC9A1, H2AC19, PLLP, PTGS2, PHETA1, MAPK13, TGIF1, TMUB1, PARP4, PMAIP1, CORO1B, PPP4C, LDAF1, TMEM87B, EPS8L2, INF2, ITPK1, CDC42SE2, HGD, ERCC5, PMVK, EIF4G1, PDXK, YTHDF1, ZNF117, SREBF1, RCOR1, GALNT12, ZNF146, CISD2, TMEM87A, SLC35A2, ID1, PLXNA3, AKR1C2, F11R, NIT2, AGRN, APOL1, LRG1, CHRAC1, ATIC, PLBD1, SKIL, UBL4A, VWA5A, C1orf116, RGS14, PAK1, PPP1R3B, TMEM127, OAS3, NPIPB15, CDC42BPB, CAPN1, HSD17B2, NCEH1, PAK4, RNF207, GNA11, PHACTR3, MEX3D, SMIM5, TM9SF2, TUFT1, MAFK, CAB39, FLNB, DNAJC22, TMEM171, KLF6, H2BC21, AHNAK, LEMD1, SLC2A4RG, EMP2, TMEM147, OSBPL7, CUL4A, RABL6, PLIN3, MARVELD3, NCOA2, RAB40C, PSENEN, LRRC8A, AMIGO2, CLIP4, PITX1, DGAT1, EID2, GPBP1L1, PRKAB1, SLC6A8, RIOK3, CASZ1, LPIN3, NHERF1, CEP170B, PHLDA3, CACFD1, GSS, GRAMD1A, DLG5, OXSR1, ARFIP1, PRKCD, TMEM125, TRIP10, NOMO1, WDR45B, IGF2BP2, PLXNA1, SLC7A7, ACVR1, SPRING1, KRT16, LMTK3, AHR, B4GALT2, PPM1N, PPFIBP2, POC1B, FOXA3, NGEF, TNK2, LGALS9, H4C8, SRCAP, RMC1, TINAGL1, FAM120AOS, MOGS, BTBD2, PKP2, EPHB4, TMEM191C, SLC35A3, FBLIM1, PLP2, CMTM6, CNOT1, LIN7C, IYD, S100A2, AP1G1, HSD11B2, ADI1, HOXB6, BSDC1, ERO1A, SLC10A3, UBALD2, INSIG2, HMGB3, ARHGAP26, CD47, H2BC12, EVPL, NR1D1, TNIP1, NFATC3, AQP3, AAGAB, AK2, PTGES, CD82, IFI44L, RTL8A, TTYH3, SHROOM3, DSC2, ARHGEF10L, BCL10, AK4, PDXDC1, TSLIG3C, SYTL1, FAM91A1, GDA, RSPH1, TRIB1, CTSB, SPTSSB, RHOD, MCCC2, UPF1, PGRMC2, ERBB2, FLRT3, RAP1GAP, CCDC6, SLC35C1, MX2, KLHL24, ICA1, TRPC4AP, TMEM181, MMP3, FBP1, SH3BP2, ENTREP3, TNNI2, PATJ, ZDHHC5, NUDT22, RAPGEFL1, RABIF, LAMA3, MTREX, UQCC4, PSEN1, EEIG1, STK24, OLFM4, ZDHHC13, NPAS2, IGSF9, PPP1R14B, ZNF185, TSR3, TICAM1, COBLL1, PRSS22, ZNF579, MUC12, LRRN1, SPINK4, CAPNS1, FUT6, IER5L, DOK4, COPG1, USF2, CERS6, LRRC23, SMG1, JOSD1, FNDC3B, SULT1B1, ANK3, LTBR, KMT2B, SMAGP, TEN1, ZNF816, FUCA1, CLDN3, FAM3A, MGAT4B, PLEKHM1, EML2, MTX2, TM4SF1, RAB1B, PWWP2B, ZNF217, DEPTOR, SHISA5, CLDN1, NFE2L3, RHBDD2, LRIG3, NUDCD3, DGCR2, BRCC3, CHMP4B, PPFIA1, ALCAM, PRKCA, MID1IP1, PDZK1, CLN6, SRD5A1, STX1A, SPATA20, DUOX1, BCAR1, RNF128, DYNC2H1, ORMDL2, SULT2B1, VASP
Column: ADVS-12-2406624-s002.xlsx-Table_S2-Unnamed_34

Genes (70): COL6A1, CD82, CMTM3, SOX9, RND3, CRABP2, ZFP36L1, PHLDA1, SLC20A1, PPP1R15A, RCOR1, SAMD9, NUTF2, YBX3, SACK1A, RBMS1, FSCN1, PPP1R13L, TFAP2A, JAG1, PCDH7, EVPL, MMP28, MXRA5, MICAL2, ANXA8L1, DMKN, VCL, PTGS2, LRRC8A, FERMT1, B3GNT5, NNMT, PLXNA1, SOWAHC, FLNB, KCNN4, LIF, SEMA4B, AMIGO2, LPCAT4, AHNAK2, ITGB6, SERPINH1, KRT16, TCF20, ANKIB1, S100A4, PTPRU, BAIAP2, ARPC1B, FNDC3B, TRIP6, ABI3BP, TNS4, C6orf132, ECE1, TMEM184B, CDKN1C, SKIL, IGFBP2, ANKLE2, MALL, PHLDA3, SLC2A1, MMP7, ANXA8, LY6D, SFN, INPP4B
Column: ADVS-12-2406624-s002.xlsx-Table_S2-Unnamed_35

Genes (2252): CEP72, TMEM106B, HMCN1, UBE2Z, TWSG1, TSKU, RAB18, FNDC3A, TMEM106C, PTPRK, ALKBH3, IL12RB2, ATP10B, CHD9, PHLDB1, APLP2, TMEM117, COMT, FUCA2, ASNSD1, CD59, CLIP2, SMUG1, DUSP4, DHX30, TUSC3, WDR35, MAGEA1, GDI1, BAD, LRPAP1, SF3A1, WDR24, ATXN2, PTRH2, FMNL2, DARS2, PFKFB2, PFKM, CERS5, WWOX, RABGGTB, ABTB2, EFTUD2, TMEM141, PAN2, PCNX4, XYLB, H2AC18, SESTD1, NDUFS1, ARFGAP3, NHSL1, MRPL36, MCOLN3, HSD17B4, IL11RA, NUP205, DPY19L1, EPS8, CD9, BLVRA, PPM1F, USP30, PIGV, BTG3, SLC16A3, DUSP3, CFL2, SEMA7A, CASTOR1, ATG9A, YIPF6, MEF2A, HPS5, WIPI1, SLC38A7, SVIL, WDR19, MAD1L1, LAMB1, VEZF1, NINJ1, IER3, TTC3, SPINT1, COPS7A, FLYWCH2, UXS1, ASRGL1, RFNG, SLC38A2, PRKAR2B, SCOC, NCSTN, STAM, SUMF1, AHCYL1, TACO1, APIP, RRAGA, ARRDC4, PLOD2, TMED3, POFUT3, P4HA2, ATP6V0A1, FURIN, NQO2, WARS1, ARLN, PRCP, SNX9, ZFPL1, TBC1D9B, WDR3, AGPAT2, BTBD1, CLCN3, TMEM208, PLBD2, BUD23, TMX4, SLC6A8, GPD1L, TPST1, DCBLD2, DAG1, BACE2, NFE2L1, TEAD1, EFR3B, CAV1, ITGB5, LMAN1, TSEN15, ITGB3, TNC, CLDN12, ABHD4, GDE1, ROBO1, RSAD1, AASDH, MMP16, EMG1, MT1X, AAMDC, SEMA3C, LIMA1, CREG1, CHI3L1, HS1BP3, ACSL1, IARS2, GALK2, ENDOD1, ZC3H13, NLGN1, COPG1, ARHGEF12, CYREN, FRS2, PLA2G4A, MFN2, RALBP1, TFAP2C, EDC3, ANXA4, SNX3, ATG4B, PRUNE1, FOXRED1, PGRMC2, MRPS33, BBS4, ZFYVE1, DCTN1, FAHD2A, FMN1, PCMTD2, ADAM9, TTLL5, OS9, TPP1, RAI1, RRBP1, FAHD2B, AGRN, MAF1, TMEM167A, CYBRD1, CUL7, VPS18, FAM53C, ITFG1, NENF, CADM1, GAA, ARHGEF26, ARF3, SPRY2, NME3, HEBP1, UBE2E3, TP53RK, CCN2, SLC23A2, NNMT, SLC12A2, EXTL3, DNAJC19, PALLD, ITGA3, PARVA, MOCOS, PROS1, PKIG, LAGE3, AP2B1, PRKCD, PPOX, CLIC4, AP3M2, BAG3, ANAPC5, GPC1, MRPL35, SPSB1, FAP, TBL2, C1orf35, EXOC4, GAS7, YIPF3, RRP12, AGPS, C5orf15, DNAL4, C17orf58, GSS, GORASP2, PLXNB1, SEC63, SEC11C, CSTPP1, ETNK2, GPRC5A, ILK, WNK4, APOC1, SH2D4A, ZNF622, TTL, TUBG2, TIMP1, HES1, BAALC, CDK5, GMPPA, ADAMTS1, ABHD5, NDUFAF3, MYO1B, RNASEH1, TOB2, C4B, SPATA20, TPCN1, HK2, DHX40, TM9SF2, ARHGEF11, PARVB, JOSD2, PGLS, NOL10, GALK1, SHISA4, DCAF6, GNG11, SRPX, ZEB2, SIRAL1, SIRPA, KIF13A, G6PC3, FBXO32, TOLLIP, ELOVL2, MTPN, COX11, LUZP1, SMOX, DDIT3, DAAM2, CTSA, ATAT1, CERT1, TIMP3, KLF4, ROPN1B, TRAPPC2L, CELSR1, CNPY2, TK2, TPGS2, TGM2, LCMT1, APPBP2, SGCE, MRPL55, RCN1, NOAZFP, GAREM1, C12orf76, TMEM43, OSBPL9, SCARB2, PRKRA, TMEM38B, NFIC, ZNF24, POLRMT, PTCD2, HSBP1L1, SNX1, LTBP3, CX3CL1, SMYD5, SCRN3, ZCCHC24, OXSM, SLC37A4, PSEN2, SLC35B4, LYRM9, ACADS, PRKAB2, PRDX4, CAND1, ICAM1, ITGB1, FAM167B, MMAB, RCE1, SREBF2, TMEM242, STK36, COPS4, CNOT12, FUNDC1, PNPLA8, ZBED6, RINT1, BCAR3, AFAP1L1, DVL2, PITHD1, TBC1D8, CDC50A, ST3GAL4, ST3GAL5, MPDU1, TMEM165, COQ5, SLC35B3, MIA, CD151, QSER1, AMMECR1L, MLPH, ATG101, BRD8, PRKD3, KLHL21, H2BC21, DPH1, ISOC2, SRGAP2C, MT2A, ASB13, CFAP97, ATP6V1D, RIPOR1, TRIM47, NAGA, DDRGK1, TYR, TAF6, HBP1, NQO1, TP53INP2, CAPZA2, AARS1, TCTN1, SLC11A2, BEST1, PEDS1, IAH1, RIOX2, WDFY3, RUSF1, RRP9, ARL4A, CLEC11A, RNASEH2C, UNC45A, GUSB, DDX54, EPB41L2, MCOLN1, TM9SF1, HDAC8, GSTT2, ATP1A1, TYW3, WFS1, LMF1, ANGEL1, RAB34, TXNL4A, PEAK1, PCMT1, PMM1, PITPNB, PLXNA1, PJA1, HSPA13, TULP3, SERPINE2, RMND5A, UNC50, IGSF3, FXYD3, INTS3, RCHY1, NECAB3, DNAJC2, FBXO22, STPG1, DTD1, KIF16B, LHFPL6, PIP5K1A, PPAT, NT5C3B, CSTF2, ABCA6, CTSK, TMEM164, HSPA4L, GEMIN4, POGLUT2, RPRD1A, CRYZ, OXR1, COMMD4, FBXL4, ATP2A2, ARHGEF10, MAD2L2, SLC52A2, RIPK4, MCRIP2, EGR1, NCLN, PKM, MFGE8, ARL1, GMPR, USO1, SPTSSA, NBEAL1, COA3, CEMP1, CEP70, RETSAT, FOXK2, HIBADH, STYXL1, GPR107, ATP2C1, XPOT, USP5, NDRG1, HSP90B1, USP13, CHL1, TF, S100A16, CAPN5, LRRC8A, TMEM115, MORN2, MAP4, AGO1, SLC30A9, CNP, TMEM205, SEMA3B, PGAP6, YIPF2, SPR, POGZ, ANKS1A, CERS2, DIP2B, SUCO, TIMMDC1, TTC4, PIK3R3, VAMP7, EFNA1, CHURC1-FNTB, HNMT, SLC27A1, ASPNAT, OSGEPL1, CHID1, MRPL23, IFNGR2, NXT2, FKBP7, NFIA, GOLGB1, SCFD2, MRPS6, GLT8D1, LDLRAD3, OBSL1, POMT2, MMUT, CCDC43, KIAA1755, VEGFA, SLC5A3, MRPL53, LIG3, DYNC1H1, C2, NDUFC1, ARF5, TMED10, EDNRB, PLD1, MAT2A, DHRS7B, LRMDA, MRS2, JAG1, BTBD3, CFI, POLR1B, VTA1, PHLDA2, CDC42EP4, KANK2, PCDHGA12, PDAP1, LSS, CAVIN3, LMF2, INF2, PPFIBP1, PAX3, ERLIN1, PTPRS, ATP1B1, IFT122, HMGCL, PIGK, ARHGAP12, IPO11, SCAMP1, TCAIM, DYNC2I1, EHD4, ARHGAP5, IGSF8, TMTC3, SERPINI1, NAPEPLD, ALX1, SHMT1, ARPIN-AP3S2, LGI4, SMIM29, BMPR1B, PKP4, TOM1L2, KLHL20, TCN2, GOSR2, DECR2, FERMT2, CHN1, RAB10, GSDME, CSTF1, SFXN3, SCYL1, DAB2IP, MAK16, SMTN, SERPINE1, SLC19A2, SLC39A4, GTF2F2, CREB3L2, INTS10, TTLL4, PLXNB2, PRKCE, HMGXB3, FAHD1, OLFML3, H2AC19, SLC39A9, KIFC3, ANKRD54, C1orf216, GPATCH2, CPEB4, SMARCA1, SLC39A13, GADD45GIP1, SMG5, HSF4, TUBB2A, GTF3C2, AKT3, SIAH1, AGTRAP, VAPA, TGFB1I1, CHMP3, PTPA, SLC35F5, ZC3H7B, RNF185, C5orf24, CPVL, ERBB3, PHGDH, THEM6, C1orf122, GFPT2, ATP6V1B2, CADPS2, LOXL4, CPNE3, TRIM9, ARRB1, LUC7L2, PTP4A1, NFS1, DDR2, ZFAND5, ACBD3, RALB, ADM, C1orf21, HSPG2, URB1, ZMYM4, GLB1, MYDGF, SLC39A6, VANGL1, SPARC, APPL2, KEAP1, PREPL, BHLHE41, CDK2AP1, B4GALT3, ASAH1, CYSTM1, DENND2B, MED21, LANCL2, CSGALNACT1, TBL3, RLBP1, PLAG1, RALA, MGRN1, TRPM2, MVK, PELI2, ABCD1, ANKRD17, ARL4D, SH3RF1, MCAM, SYPL1, UBE2H, SREK1, JAM3, CPN1, GSTT2B, BCAP29, GANAB, UFSP2, ZNF532, ENPP2, ALAD, SGSM2, NEU1, ACTN1, DCUN1D4, TMX2, FNDC3B, VPS35L, S100B, ABCB6, UAP1, YIF1A, ALDH1A1, TMEM184B, ABCB8, MLF1, TCTN2, VPS4A, TRIB3, PCYT2, SLC26A2, PSMD12, DBNDD1, PHACTR1, CBR1, ZFYVE16, VAMP3, THBD, TYRO3, ZNF326, PDIA3, USP11, LAMP2, RAB40B, PSKH1, MC1R, IMMP2L, CFAP298, GIT1, RAB5B, AMPD2, ERG28, RPUSD1, NEDD4L, CERS4, DAPK3, PPME1, MOCS1, PRMT2, LMNA, NSG1, XYLT2, CTNNAL1, PDHX, TECR, ZSCAN21, GUCD1, CD109, GALNS, OTUD7B, PLXNC1, ERGIC1, BFSP1, AVPI1, ABCD3, HMG20B, LARGE1, NCKAP1, RNF20, AASS, SORCS1, GRINA, ENSA, MYH10, PCOLCE, BICD1, SDC3, SSX2, UCKL1, IMPDH1, COL22A1, ITSN1, SEPTIN8, CIAO1, CCR10, CNIH4, DUSP6, ECPAS, IP6K1, BTD, GLCE, ST7, GSTM2, RAMP1, SH3D19, PDRG1, SLC61A1, SLC35A2, TRIB2, EN2, ITGB4, RIN1, FMO5, ERBB2, ATP6V1A, HDAC5, AKAP1, SRP68, PC, NPEPPS, EPB41L5, HSD17B11, UTP15, GPHRA, LONP2, AKR7A2, CDPF1, UGGT2, IFI27, AKAP6, RPAP1, COL18A1, NDRG2, NPC1, SOCS6, GNG10, SLC16A1, SLC16A5, DCTN6, CD276, KIFAP3, HSPH1, MYBBP1A, HYI, DNAJB11, PGRMC1, ORAI3, ABLIM3, LRRC41, DPAGT1, RNF13, ZNF516, MPDZ, PFKL, NAXD, SELENOM, DHDDS, FCGR2C, GIGYF2, MAN1B1, ZC3H14, MYO1E, RAB2A, FAM174A, CYTL1, CCDC25, FKBP11, IFT56, REPIN1, FAAP100, SOD3, AZI2, PLSCR4, NPHP1, QKI, WLS, SLC41A3, SLC44A1, S100A6, TTC8, OSCP1, TM4SF1, LMBR1, TCAF1, PREB, FZD6, CNTNAP3B, CAPRIN1, FAM91A1, PARP3, FLNB, DDB1, RBMS3, ABCB9, WASHC5, SND1, BEX4, PIGQ, TP53TG3C, ABHD12, LZTS1, MLX, TLN2, PKN2, AMDHD2, RASD1, NMD3, CALU, CELSR2, USP32, RAB17, BIRC7, TMEM231, AAGAB, VGLL4, COL16A1, KIRREL1, SLC26A6, CCDC88A, DVL3, POR, CAPG, LAMB2, EIF2B3, TMEM237, NAMPT, LRPPRC, GAB1, SCUBE2, LOXL3, PLEKHG3, NIBAN2, LGALS3BP, NOMO1, KLHL22, INTS12, HDAC11, SEMA5A, IFTAP, SFRP1, ALDH1A3, SMIM3, SNX24, ATF3, SMARCC1, ADGRG1, CST3, THBS2, ACO1, FGF1, VMP1, TMED1, USP40, POT1, WDR41, SLC39A7, ATP6AP2, AASDHPPT, GORAB, PHF13, GTF3C1, VPS41, AEBP1, SCCPDH, MRAS, OSBPL6, ABCE1, YAP1, UBL4A, CARD19, SEC14L2, SLC1A1, FRMD8, ZNF697, GALE, PPFIA1, MBNL2, TMOD1, GOLGA5, ZNF462, POLDIP2, ANKMY2, ENO2, IL1RAP, PSMC2, QDPR, MRPS22, PPL, TRIQK, PDIA4, R3HCC1, BAG6, TMTC4, RXRG, MT1E, ABCF2, TMED9, RBFA, PET117, CYB5A, PHETA2, ETV1, DAPK1, LAMC1, DMXL2, EHBP1, B3GAT3, TMEM94, PAEP, ANO6, PRKCSH, KRT10, FPGT, TPD52L1, NUDT14, ADPRS, PEX5, MFSD12, SLC25A27, SNX21, MACIR, BCL9, TRAK2, FUCA1, SGSM3, ZFYVE26, CSAG2, CDKN1A, HIRIP3, FSTL1, BBS12, GRB10, ITGB8, NPAS2, POMGNT1, STX3, WASL, SPIRE1, PTPMT1, CXXC5, POGK, STXBP4, FDX2, ECM1, LAMA4, APOE, THNSL2, FABP7, CSNK1E, ATP1B3, SLC35F6, DDR1, CD58, PGM3, STRIP2, TRAF4, GADD45A, SRPK2, DNAJB4, ERV3-1, NID1, MAGEA2B, SEMA4B, RTL8B, PHC2, BAMBI, LGMN, HS2ST1, ITGA7, SHROOM2, FAM13A, APOD, TNFRSF19, MXI1, AFAP1L2, RIMOC1, EPRS1, TP53I13, CPNE8, SPATA6, SNX7, USP19, JAGN1, NCKIPSD, TWF1, MTCH1, BBS7, NIPA2, CDH1, TOMM34, HEXIM2, GNG7, COPS2, OCRL, NAPG, HGSNAT, STT3A, LEPROT, SLC25A17, WDR45B, NFYA, BOLA1, STX12, USP6NL, ARHGAP32, PSMD2, HSPA5, DGCR6, MRPS17, LY96, STARD3NL, GOLPH3L, PYGL, IFT172, NCAPH2, GAS2L3, PDIA6, GEMIN5, DRC4, THOP1, FAM168B, TSPAN4, FGGY, RHBDD2, RHOB, PPT1, ARMCX3, LARS1, RDH5, CRYL1, SLC12A7, BBS1, SLITRK2, DNAJB6, OAT, AHNAK2, COPG2, TAX1BP3, KIFBP, TNFSF4, ENTPD6, EPAS1, RPN1, ASPH, PCED1A, UNC13B, SDC4, ITGA10, ALS2, MRPS11, CTDSP2, PYGB, ZNF623, TRAM2, TMEM120A, MAP1B, RTN3, DHCR24, LGALS3, POLR1F, TCF12, NKX3-1, LMAN2L, OSBPL5, MOXD1, DUSP23, PIGP, PXN, TCTN3, PEG10, PITRM1, DGCR6L, CTBP2, FGFR1, ZNF704, P4HA1, GDF15, CSTF3, CLN5, APP, ELP2, HAT1, ARHGDIA, CUX1, INTS5, VAPB, MIMS1, GLRX2, TRIM51, WHR1, ABI2, GPHN, NIPSNAP2, KIF6, SLC35B2, NBEA, TUSC2, DYNC2I2, TMEM59, LIF, APOO, SCRN1, PTPRZ1, KIAA1217, FEM1C, DPH3, NOL3, CHD4, SLC33A2, LYRM2, AMOTL1, MTCL2, ATP6V0B, ZDHHC9, SHARPIN, TSEN34, NFKBIL1, RLIG1, CYP27A1, SDSL, HARS1, MKKS, RNF145, KIDINS220, RARA, ROPN1, CDK18, NUP93, SLC38A6, DEMA1, ETFRF1, DENND5A, AFG3L2, CLASP2, XTBD1, EIF2AK1, CAV2, TNFRSF12A, ZNF322, CTSF, FOXO3, MTFP1, FKBP10, ERC1, HPCAL1, BLVRB, SHC4, HEATR1, GSTZ1, TMEM128, PRRC1, ZFAND6, TM9SF4, DDX41, EFHC1, DYNC2LI1, RTN4, PI4KB, CDC42EP3, RNH1, NBR1, NUDT12, LPL, COA5, TPRA1, PRICKLE2, TSC22D1, PPP1R16A, ELP5, CTNNA1, CORO1C, MAGEA6, ACVR1, HYAL2, SLC39A14, MYO1C, MVB12A, TOM1, CFAP36, TMEM255A, RMDN3, STUB1, MLEC, MYC, DNAJA3, SNUPN, B4GALT6, EFNA5, A1BG, SLC6A15, MGAT4B, ZBTB41, CDC16, TXNRD1, ST3GAL3, IFT80, MED24, VMA12, CD320, PRAF2, PCDH7, RNF14, AZGP1, IP6K2, BNIP3L, SART3, SLC7A8, ZBED8, SOX13, UBE2E1, EXD2, RNF181, GPAA1, SH3TC2, COQ7, NAT10, PALS1, CORO1B, SLC7A1, GPRC5B, ATP6V1H, SDF2, UGDH, ATG13, CCDC127, TMEM222, LAPTM4B, PLEKHB2, AP1AR, PKD2, LRP1, TARDBP, DLD, INSR, TRIB1, MANBAL, B4GAT1, SDF4, GPNMB, SLC29A1, CRYBG3, SLC1A5, TECPR2, RAB9A, FANCL, YTHDF3, COG4, OARD1, ETV4, ZNF512, DNASE1L1, SETD4, NAGLU, KIF9, PEX19, SLC39A3, TMTC2, PES1, MATN2, CNIH3, ATXN7L3B, CSRP1, ABR, PON2, DST, CLTC, IFT43, RTKN, FAM162A, PABPC4, ARNT2, BAIAP2, CAVIN1, PTPN13, UPP1, RDH11, PPT2, GOLT1B, CDC23, MESD, MINDY1, EVA1A, FAM120C, APOC2, GLI3, CERCAM, BBS10, CHPF, CLOCK, CREB5, RANBP10, CARMIL1, NPLOC4, BCAP31, UTP20, TNFRSF21, NAA35, METTL26, PIEZO2, SCARB1, AACS, GNL1, LARP1, ERLEC1, GGT7, ALG14, PNKD, ETFB, CTU2, ORC5, SUN1, PFKFB4, TNPO1, ERO1A, MTREX, ADIPOR2, AK4, ACSS2, ABCC5, TSLIG3A, ZMPSTE24, CAMSAP2, CLPTM1, ANO10, RND3, BSCL2, ZKSCAN1, HOXC10, CEMIP, APTX, HEXB, CLMN, SLC25A36, PDGFA, CTDSPL, KDM5B, MAD2L1BP, ANKRD28, MTUS1, SLC4A2, RRP1, MTLN, ELAVL1, DOCK7, YKT6, TBX3, MET, SNX33, SUMF2, GFM2, TRIML2, GPR137B, ATRN, SECISBP2L, CSPG4, DYNC1LI2, DNTTIP1, SPRED2, ZC3HC1, TRIP6, SNX8, COL9A3, DYNC2H1, H2AC6, ATP6V1C1, ARFGEF2, PLA2G15, RAP1GAP, PHLDA3, PCDHGC3, MELTF, DPYSL2, TTYH2, RAPH1, SWI5, KCTD2, ETF1, EMP1, NSMCE1, MTRR, PSMD3, FNTB, PAIP1, UBE2O, SLC26A11, NEDD4, PHLDA1, ANKRD50, WDR48, FHL3, TMEM98, PLEKHA4, NUP155, NIF3L1, MMGT1, ARL8B, VPS52, ZDHHC4, SLC27A3, LY6E, TMBIM1, TSPAN7, POLB, DMD, DHCR7, COL6A1, GBE1, DBN1, MAP3K11, GABBR1, AGA, ARHGEF40, RAB4A, TEX2, PDP1, RGMB, LONRF1, IFT70A, NUDT8, FAM219B, RAI14, MPI, PRXL2B, HDHD3, CRELD1, KYAT3, CD99L2, SPP1, PTK7, H2BC5, NRP2, DOLK, MPZ, PARD3, PIGF, RECQL5, TP53BP1, FZD7, TMEM87A, SOX10, IFT81, GNG12, ABHD16A, ALDH6A1, FRMD6, MAST2, PLEKHG4, SLC1A4, VPS25, TSN, NAV2, KTI12, OSBPL1A, IER3IP1, VPS35, RCAN1, FKBP2, ATL1, GJB1, AP1S1, NAV3, CLPTM1L, BDH2, BET1, BRD9, RARS1, LAMA5, UBQLN1, GPR180, PLXNB3, PGM2, DHX9, IMPACT, BOK, KCTD10, SLC7A5, MTMR2, CYTH3, TMEM179B, G6PD, IRF2BP2, KDELR3, TFAP2A, FADS3, EGLN1, A2M, TRIM44, FKBP9, MBTPS2, SLC35B1, IPO7, IFRD1, GOLM1, QPRT, SLC25A37, PBRM1, HEATR6, DLGAP1, HSD17B12, ST6GALNAC2, LRRC23, MAGEF1, SMARCB1, FARP2, EIF2AK4, RB1CC1, PEF1, VLDLR, ACTN4, SELENBP1, TENT5A, ERRFI1, IL17RC, BCL2L13, PDXDC1, ABCA8, SLC20A1, UACA, ACOT7, DNAH14, ZDHHC5, IFT140, RELL1, TBC1D10A, MAGEC2, NEIL2, GSTM4, MIPEP, AMZ2, CDH2, ITGAV, MNMIP1, RMDN2, INTS13, CTH, TEX264, SPHK1, TRMT61A, ACSL3, ADORA2B, SLC38A10, LAMTOR3, CMC2, BECN1, FASTKD3, SLC35A4, ZNF664, TANC1, NRIP1, GNS, MTMR11, PHYH, VCL, ZBED11, PCGF1, BMP1, RNF24, PTPN23, KLF10, DALRD3, MICALL2, SEPTIN4, EMC7, FAM3C, NMT1, B9D1, SEC61A1, SNX12, KANK1, MRPL33, GATB, FAM234A, HEXA, AP4M1, WBP2, NRBP2, KDM3A, SHTN1, TCEAL3, SRPRB, ZFAND2A, LYSET, TEX261, RUFY3, CMAS, KCTD3, DZIP1L, FUNDC2, MFAP3L, CTTNBP2, MGP, SLC2A13, EFEMP2, TXNDC12, CRELD2, WDR43, SERINC3, C4A, TOM1L1, SRSF1, ITPRID2, GABARAPL2, UNK, FAM222B, HACD1, RAB23, SERINC2, CPQ, ADAM15, ACOT8, SSR4, CLBA1, CPEB2, KIF3C, MICAL3, EIF2D, RTL6, YWHAG, SCPEP1, AMACR, DIP2C, MTX2, PACSIN2, GPD2, ACER3, SERPINA3, SLC38A12, SLC44A3, SYNM, MSI2, UBE4B, SUOX, SLC2A10, LNPK, COMMD5, DOCK5, MINDY2, SMAD5, ZFTRAF1, CLCN7, SGCD, LRP6, URGCP, SQSTM1, PRSS23, FAH, C1S, TNS3, AHCYL2, SRC, XPO7, IGSF11, LARP4, PYCR2, PEX10, BIN3, OCIAD1, TMEM45A, BIVM, ALG8, COL5A2, PDK2, LRIG3, EXOC7, CETN2, CHLSN, PSMG4, FSTL3, EPDR1, RIT1, NICOL1, GRAMD2B, RNF43, EXOC3, MPLKIP, TCN1, SLC43A3, SPTBN1, CITED1, SAMD4A, GSN, SBDS, POLR3D, ARHGAP21, RPN2, COL12A1, GET1, ASB9, GID8, RHOJ, CDK16, RSPH3, GPAT4, MOSPD1, DPYSL3, SSBP2, SEPHS2, FNIP2, TMT1B, EGR3, HDHD2, CBX1, CHD1L, LHFPL2, H2AJ, JKAMP, MFF, WDSUB1, SLC2A1, PIP4K2C, SEH1L, NUP133, STOML1, KLHL12, INPP5F, FAM229B, COG1, SLC16A4, NSFL1C, ASL, PPP2CB, PTPN12, CDKN2B, PLAT, SLC35H1, WWTR1, KLHDC10, CTTNBP2NL, FEM1B, PRKAG1, WEE1, RNF11, SLC35A5, DESI2, KMT5B, UBA1, CPEB1, NR4A1, HAGH, GALNT2, PSAT1, FASN, MTFR1L, CHMP6, SQLE, APBB2, MED8, EXTL1, PLK2, CNDP2, RNF40, SUCLA2, USP48, ATP9A, PPP1R9A, CTSB, DCPS, ARHGEF17, LYPLAL1, PMP22, ACLY, ACP6, IRS2, FER, GTF2I, NIT2, PRPSAP1, LRP12, TCEAL1, SNCA, NOTCH2, SEMA4C, PIGT, FNIP1, LDAH, DLC1, NTAQ1, PTCH1, PLCB1, HSPA1B, CHSY1, DAB2, ACVR2B, PTK2, CCDC137, PDK4, MAOB, FAT1, SUMO3, STXBP1, TEN1, NUDCD3, EMC3, REEP6, RNF123, CSNK1D, VMA21, LTV1, ZNF3, COASY, PAAF1, SKIC3, NFE2L2, SLC25A39, TRAPPC3, AAR2, MUL1, TNS2, HTATSF1, BBS2, AIF1L, SLC25A24, FRMD4A, GOLIM4, HSPA1A, LOXL2, GNPTG, PEX12, OSBPL10, ZFHX3, CRAT, PANX1, SLC35A1, CCN1, DISP1, NPTN, UBL3, MOCS2, CKAP5, TIMP2, SELENOS, RER1, TSEN2, ZMYND8, PLD3, RCN2, SPART, PLRG1, ACAD9, SLC25A1, SBF2, VIPAS39, HMGCR, TM2D1, ADGRG6, HSDL1, ARMCX1, MPG, KIAA1549L, IFT27, SLC12A4, FAM120AOS, CDIPT, PRKD1, HACL2, PRNP, ATRAID, PERP, DAAM1, PSAP, ARMC9, FN3KRP, ASAP2, STK32A, ETV5, CLCN6, ANXA1, RPGR, ATP6V0C, POLR3G, FADD, OSTM1, DPM3, VPS45, DCAKD, RHBDF1, CKAP4, STARD7, INTU, CLN6, S100A10, RBM10, WDR13, TMED7, NCKAP5L, NME7, CREB3, CBX3, PIGM, PUS7, SRGAP2, SOX5, HSPB8, GYG2, TMEM201, PNMA1, ELOA, ABCA5, RAD18, GULP1, TRIM2, ARHGAP31, KATNIP, GRN, MAGEA12, SMIM7, RWDD2B, ASPSCR1, AGPAT1, EIF1B, BAIAP2L1, NNT, TEX30, AGAP3, MGAT5, IGF1R, NOMO2, NRSN2, TMPRSS5, LZIC, TGDS, LRRFIP2, C1QTNF1, FXR1, PLS3, CFAP20, BAZ2B, GLUD2, TMED4, SPON2, PIGH, TPD52, S100A1, BCL2L2, AMD1, CEP112, LPGAT1, ANK2, APH1A, WDR91, CDC42BPB, TMEM150A, B3GLCT, TMEM101, TCF7L2, PLEKHB1, CDH19, BCHE, LRRC59, KLHL7, MTHFD1L, TGFBR1, RIMKLB, IGFBP7, SEC14L1, ODR4, CTSD, INTS1, CYB5R1, PLOD1, MAFG, NDUFAF8, NT5DC3, SOX8, ATL2, NRN1, SPARCL1, ITIH6, PIM3, AFF4, LTBR, PDLIM4, PRR4, CTNND1, UBXN2A, ST3GAL6, PEPD, ANGPTL4, SERPINH1, FCGR2A, FASTK, CPS1, TIGD6, HLTF, TAF9B, C7orf25, ARFIP1, COPB2, TRPM4, COL6A2, NRCAM, SORT1, UNG, PGM1, BMPR2, FGFRL1, ERI3, KCNS3, GPR37, PRRG1, P3H1, TBC1D14, UCN2, PPP2R3A, WDFY1, SPIN1, PRKAR1A, PRMT3, MRPL42, ELOVL1, HIBCH, RHOQ, ATP6AP1, MAML3, CDC42BPA, POLR1A, TMEM63B, CTHRC1, STEAP1B, HMG20A, DYNC1I1, SCAP, CYP2J2, EEA1, RNASE1, SRGAP1, COQ9, FN1, AMN1, LANCL1, ARFGAP1, USP53, MMP14, SPATC1L, RPF1, TTC23, TM7SF3, SLCO4A1, RNF130, TJP1, UBXN8, GTF2H1, TJAP1, CBR3, AFAP1, CHPT1, TMEM219, RASAL2, PTPRG, QSOX1, PRPS2, SERPINA5, LRP2, STAMBP, DNAJA4, ARL2BP, ENTHD1, CEACAM1, RRP8, SLC3A2, OR7A5, EXTL2, AKAP12, EXT2, UBFD1, SEPTIN10, NSDHL, VASN, TMEM214, FBXL2, MAP1LC3B, SNX30, CDK7, SIRT2, RXYLT1, TGIF1, INPP1, ISCA1, UBXN6, RARG, DCTN4, RAMAC, XPNPEP1, SPNS1, GMFB, PPFIBP2, MYO1D, EIF4G1, CTSO, CANX, NR1D1, HPGD, FNBP1L, SLC37A3, STK3, CHST3, CETN3, SNX10, KIAA1191, LATS2, SGK1, NIPAL3, GORASP1, CRYAB, TERT, PTPRM, RWDD4, GALNT11, PIGU, ELK1, CPLANE1, MBP, SPRY4, PREP, EIF2B2, TMEM51, PLOD3, PSMD9, B4GALT4, IGFBP3, TMEM14A, CRIP2, IFI6, RAB5A, SIL1, RFTN2, SLC39A11, PRADC1, DEPP1, ITGA6, PDIA5, EMC2, PODXL2, MCAT, GBA1, FAM174C, QTRT1, TMEM263, HSF1, CLU, SSX2IP, SHC1, MOSPD2, ALDOC, COPRS, SERPINB6, CSAG1, EVC, DPH5, DOCK4, BST2, CCDC47, ZBTB47, SLC67A1, MOSPD3
Column: ADVS-12-2406624-s002.xlsx-Table_S2-Unnamed_36

Paper: PMC11831569 (part 9 of 10)
